Paper: PMC3407648
Source: Rummagene, which extracts columns of genes from supplementary tables. Genes are given as human symbols even where the study used another organism, and not in the table's order.

Column: NRI2012-498428.nxml--Disease_type
Caption: OPTN, ATXN2, VCP, C9orf72, UBQLN2, SIGMAR1, and CHMP2B have been identified [1, 4] (http://neuromuscular.wustl.edu/index.html) (**Table 1**)  Genes associated with ALS and other neurodegenerative diseasesSOD1ALS2—SETXSPG11FUSVAPBANGTARDBPFIG4OPTNATXN2VCPUNQLN2SIGMAR1C9orf72CHMP2BDCTN1RAB7DYNC1H1SQSTM1
Genes (14): ALS2, ANG, DYNC1H1, FIG4, FUS, OPTN, RAB7A, SETX, SIGMAR1, SOD1, SPG11, TARDBP, UBQLN2, VAPB
